Paper: PMC7767549
Gene lists read by software from the paper's tables and supplementary files (Rummagene). Names were converted to human gene symbols, whatever the organism studied; row order is not kept.

Column: MGG3-8-e1545-s001.docx-1-Gene
Caption: and II‐2, respectively. Totally about 90,317 variants were detected in the proband (III‐4) (Table **S1**)  Table S1‐S2  Click here for additional data file
Genes (13): ABCA7, ADGRV1, COL4A4, DNAJC21, EGFR, KIF7, KRT3, MEFV, POLG, RYR1, SLC36A2, TIMMDC1, XPNPEP2
